Paper: PMC11604454
Source: Rummagene, which extracts columns of genes from supplementary tables. Genes are given as human symbols even where the study used another organism, and not in the table's order.

Column: Table1.xlsx-Sheet1-gene
Genes (1195): ABCA1, ABI3, ABRACL, ABTB1, ACKR3, ACP3, ACSL3, ACTB, ACTG1, ACTN1, ACTR2, ACTR3, ADAM19, ADAM8, ADD3, ADGRE5, ADGRG3, ADI1, ADK, ADSS2, AFF3, AGBL4, AIF1, AIG1, ALDOA, ALOX5AP, ALYREF, ANP32A, ANP32B, ANTXR2, ANXA1, ANXA11, ANXA2, ANXA5, ANXA6, AP2M1, AP3S1, APP, ARAP2, AREG, ARF1, ARF6, ARGLU1, ARHGAP15, ARHGAP24, ARHGAP9, ARHGDIA, ARHGDIB, ARL6IP1, ARL6IP5, ARL8B, ARPC1A, ARPC2, ARPC3, ARPC4, ARPC5, ARRB2, ASAH1, ATF4, ATF7IP, ATP5F1A, ATP5F1B, ATP5F1C, ATP5F1D, ATP5IF1, ATP5MC2, ATP5MC3, ATP5ME, ATP5MF, ATP5MG, ATP5MJ, ATP5PB, ATP5PD, ATP5PF, ATP5PO, ATP6AP1, ATP6V0B, ATP6V0C, ATP6V0E1, ATP6V1B2, ATP6V1G1, AUH, AUP1, AVIL, AZIN1, B2M, B4GALT3, BBLN, BCAP31, BCAS4, BCL11A, BCL2A1, BCL3, BCL6B, BHLHE40, BIN2, BIRC3, BLNK, BLVRA, BNIP2, BNIP3L, BRI3, BSG, BST2, BTF3, BTG1, BTG2, BUD23, BZW1, C11orf24, C5AR1, CA8, CACYBP, CALD1, CALM1, CALM2, CALM3, CALR, CAMK2A, CAMK2N1, CAMK4, CAMP, CANT1, CANX, CAP1, CAPG, CAPNS1, CAPZA1, CAPZB, CARD19, CARHSP1, CASP4, CASS4, CAST, CAVIN2, CBX3, CCDC50, CCDC85B, CCL4, CCL5, CCND3, CCNL1, CCPG1, CCR5, CCT2, CD164, CD19, CD2, CD24, CD247, CD27, CD28, CD300E, CD300LF, CD37, CD3D, CD3E, CD4, CD44, CD46, CD47, CD48, CD5, CD52, CD53, CD55, CD58, CD63, CD69, CD7, CD79A, CD79B, CD81, CD83, CD86, CD8A, CD8B, CD9, CD99, CDC42, CDH1, CDKN1A, CDKN2D, CDS2, CEBPB, CEBPD, CELF2, CEP85, CERS1, CFD, CFL1, CFP, CHCHD10, CHCHD2, CHD7, CHI3L1, CHMP4B, CHN2, CHPT1, CIB1, CLDND1, CLEC12A, CLEC17A, CLEC2D, CLEC7A, CLIC1, CLIC4, CLIC5, CLTA, CMA1, CMTM3, CMTM6, CMTM8, CNBP, CNN2, CNPY3, COMMD3, COMT, COP1, COPS9, COPZ1, CORO1A, CORO1B, COTL1, COX17, COX4I1, COX5A, COX5B, COX6A1, COX6B1, COX7A2, COX7A2L, COX7C, COX8A, COXFA4, CPA3, CPD, CPEB2, CRIP1, CRLF3, CRYL1, CSF1R, CSF2RA, CSF2RB, CSF3R, CSNK2B, CSRNP1, CSRP1, CST3, CST7, CSTB, CTSB, CTSC, CTSD, CTSE, CTSH, CTSS, CTSW, CTSZ, CX3CR1, CXCL8, CXCR4, CYB5R4, CYBA, CYBB, CYC1, CYRIB, CYSTM1, CYTH1, CYTH4, CYTIP, DAD1, DAP, DAZAP2, DBI, DBNL, DCTN4, DCTN6, DDIT4, DDOST, DDX3X, DDX5, DDX60, DEGS1, DEK, DENND5A, DENND6A, DKK3, DMRTC2, DNAJA1, DNAJB1, DNAJC3, DNASE1, DOCK11, DOCK5, DOCK8, DPM3, DSTN, DTNBP1, DUSP1, DUSP2, DUSP26, DUSP5, DYNLL1, DYNLRB1, ECE1, ECH1, ECHS1, ECM1, EDF1, EEF1B2, EEF1D, EEF1G, EEF2, EFHD2, EGLN3, EGR1, EHD1, EIF1, EIF1B, EIF2S3B, EIF3D, EIF3E, EIF3F, EIF3G, EIF3H, EIF3I, EIF3K, EIF3L, EIF4A1, EIF4B, EIF4E3, EIF4EBP1, EIF4G2, EIF5, EIF5A, ELANE, ELL, ELOA, ELOB, ELOVL1, EMB, EMD, EMP3, ENO1, ENSA, EPB41, EPC1, EPSTI1, ERH, ESAM, ETF1, ETS1, EVI2B, EVL, EWSR1, EZR, FAM107B, FAM117A, FAM177A1, FAU, FBXL5, FCER1A, FCER1G, FCMR, FCRLA, FEM1C, FERMT3, FES, FGD4, FGGY, FGL2, FGR, FIS1, FKBP1A, FLNA, FLOT1, FMNL1, FNBP1, FOS, FOSB, FRY, FTH1, FXYD7, FYB1, FYN, G0S2, GAB2, GABARAP, GABARAPL2, GADD45A, GADD45B, GALNT2, GAPDH, GATA2, GBP1, GCNT2, GCSAML, GDI2, GGH, GIMAP5, GIMAP6, GLIPR2, GLUL, GM2A, GMFG, GNA15, GNAI2, GNAS, GNB1, GNB2, GNG10, GNG11, GNG2, GNG5B, GP1BA, GP1BB, GP9, GPCPD1, GPI, GPR183, GPR35, GPSM3, GPX1, GRAMD1A, GRB2, GRINA, GRK6, GRN, GRP, GSAP, GSTP1, GTF2B, GUK1, GZMB, GZMK, H1-0, H1-2, H1-3, H1-4, H2AZ2, H3-3B, H4C16, HACD4, HCK, HCLS1, HCST, HDC, HERPUD1, HES1, HEXB, HIGD2A, HINT1, HLA-DRA, HM13, HMGB1, HMGB2, HMGN1, HMOX1, HNRNPA2B1, HNRNPA3, HNRNPAB, HNRNPC, HNRNPD, HNRNPDL, HNRNPK, HNRNPL, HNRNPM, HNRNPU, HOPX, HP, HPD, HPGD, HSD17B12, HSP90AA1, HSP90B1, HSPA1B, HSPA5, HSPA8, HSPE1, HYPK, ICAM3, ID2, IDH2, IDI1, IDO1, IER2, IER3, IFI16, IFI27L2, IFI30, IFI6, IFITM1, IFITM5, IFNGR2, IFRD1, IFT57, IKZF2, IL13RA1, IL16, IL17RA, IL18, IL18RAP, IL1A, IL1B, IL1RN, IL2RG, IL32, IL7R, ILK, IMPA2, IMPDH2, IQGAP1, IRF1, IRF5, IRF7, IRF8, ISOC2, ITGA2B, ITGA4, ITGB1, ITGB2, ITGB3, ITGB7, ITK, ITM2B, JAK1, JAML, JMJD6, JPT1, JUN, JUNB, JUND, KARS1, KCNA3, KDELR2, KIF2A, KLF10, KLF2, KLF4, KLF6, KLHL3, KRTCAP2, KRTDAP, LAMP1, LAMTOR1, LAMTOR2, LAP3, LAPTM5, LAT, LBH, LBHD1, LCK, LCN2, LCP1, LCP2, LDHA, LEF1, LEPROTL1, LGALS1, LGALS3, LGALS9, LILRA4, LIMD2, LITAF, LMAN2, LRMDA, LRPAP1, LRRC23, LRRFIP1, LSM14A, LSP1, LTB, LTB4R, LTF, LUC7L2, LXN, LY6E, LY6G6F, LYN, LYST, M6PR, MACROH2A1, MAML3, MAN2B1, MANF, MAP2K3, MAP4K1, MAPK13, MAPRE2, MARCHF2, MARCKS, MARCKSL1, MATR3, MBOAT1, MBP, MCL1, MCTP2, MCUB, MDH1, MDM2, MEF2C, MEFV, METAP2, METRNL, METTL9, MGARP, MGAT1, MICOS10, MIF, MMP1, MMP9, MOB1A, MOGAT1, MORF4L1, MPIG6B, MPP1, MRPL20, MRPL52, MRPS6, MS4A1, MS4A2, MSN, MSRB1, MT-ATP6, MT-ATP8, MT-CO1, MT-CO2, MT-CO3, MT-CYB, MT-ND1, MT-ND2, MT-ND3, MT-ND4, MTDH, MTMR12, MTURN, MUSTN1, MVP, MXD1, MYD88, MYDGF, MYH10, MYH9, MYL12A, MYL6, MYL9, MYO1F, MYO1G, MZT2B, NAA10, NACA, NADSYN1, NAMPT, NAP1L1, NAPA, NAPSA, NCF1, NCF4, NCOR1, NDUFA1, NDUFA12, NDUFA13, NDUFA3, NDUFA8, NDUFB1, NDUFB11, NDUFB4, NDUFB8, NDUFB9, NDUFC2, NDUFS5, NEDD8, NELFCD, NEXN, NFAM1, NFE2L2, NFKBIA, NFKBIZ, NGLY1, NHERF2, NINJ1, NKG7, NME1, NME2, NOP10, NOP53, NOTCH2, NPC2, NPDC1, NPM1, NR4A1, NRGN, NUCB1, NUCKS1, NUCLEOLIN, OAZ1, OCIAD1, ODC1, OGFRL1, ORAI2, OSM, OST4, OSTF1, P4HB, PA2G4, PABPC1, PABPN1, PADI2, PAXX, PCBP1, PCBP2, PCMT1, PDCD4, PDE4B, PDIA3, PDIA6, PDLIM1, PEPD, PFDN5, PFN1, PGAM1, PGD, PGK1, PGLS, PGLYRP1, PHACTR1, PHB2, PHLDA1, PHLDA2, PIAS1, PICALM, PIGS, PIK3R5, PIM1, PIP4K2A, PKN1, PLAU, PLAUR, PLBD1, PLCL2, PLD4, PLEK, PLEK2, PLIN2, PLP2, PMAIP1, PNISR, PNPLA2, PNRC1, POLR1D, POLR2L, POM121L2, POMP, POR, POU2AF1, PPA1, PPBP, PPDPF, PPIB, PPIF, PPIP5K2, PPP1CA, PPP1CB, PPP1R10, PPP1R12A, PPP1R15A, PPP1R18, PPP1R2, PRDX1, PRDX5, PRDX6, PRELID1, PRELID3B, PREX1, PRKAG2, PRKCA, PRKCB, PRKCI, PRKX, PRXL2A, PSAP, PSIP1, PSMA2, PSMA3, PSMA7, PSMB1, PSMB2, PSMB4, PSMB9, PSMD8, PSME1, PSTPIP1, PTBP3, PTEN, PTGDS, PTGES3, PTGS1, PTMA, PTMS, PTP4A1, PTPN1, PTPN18, PTPN6, PTPRC, PTPRCAP, PTPRE, PXN, PYCARD, QPCTL, R3HDM4, RAB11A, RAB27A, RAB2A, RAB37, RAB8B, RABAC1, RABGAP1L, RAC1, RAC2, RACK1, RAD23A, RAD9A, RALA, RALGAPA2, RALGPS2, RALY, RAN, RAP1A, RAP1B, RASA3, RASGEF1B, RASSF5, RBM8A, RBMX, RBPJ, RBX1, REEP5, RESF1, REXO2, RFLNB, RGCC, RGS10, RGS18, RGS19, RGS2, RHOA, RHOG, RILPL2, RIPOR2, RNASE6, RNASEK, RNASET2, RNF167, RNH1, RNPS1, ROMO1, RORA, RPA3, RPL10, RPL10A, RPL12, RPL13, RPL13A, RPL15, RPL17, RPL18, RPL19, RPL22, RPL22L1, RPL23, RPL23A, RPL24, RPL26, RPL27, RPL29, RPL3, RPL31, RPL32, RPL34, RPL35, RPL36, RPL36AL, RPL38, RPL4, RPL5, RPL6, RPL7A, RPL8, RPL9, RPLP0, RPLP2, RPN1, RPN2, RPS10, RPS11, RPS12, RPS15A, RPS16, RPS17, RPS18, RPS2, RPS20, RPS21, RPS23, RPS26, RPS27A, RPS28, RPS29, RPS3, RPS3A, RPS5, RPS6, RPS6KA2, RPS8, RPS9, RRBP1, RSRC1, RSRC2, RSU1, RTF2, RTL5, RTN3, RTRAF, RUNX1, RUNX2, S100A10, S100A11, S100A12, S100A4, S100A6, S100A8, S100A9, S1PR1, SAMHD1, SAMSN1, SAP18, SARAF, SART1, SASH3, SAT1, SATB1, SCAND1, SCARB1, SCPEP1, SDF4, SEC61A1, SEC61B, SEC61G, SELENOF, SELENOK, SELENOS, SELENOT, SELENOW, SELL, SELPLG, SEM1, SEPTIN1, SEPTIN11, SEPTIN6, SEPTIN7, SEPTIN9, SERBP1, SERF2, SERP1, SERPINB1, SERPINB10, SERPINB9, SET, SF3B1, SF3B5, SF3B6, SFPQ, SFT2D1, SGK1, SGMS1, SGSH, SH2D1A, SH3BP2, SH3GLB1, SH3KBP1, SH3RF2, SHISA5, SIGIRR, SKAP1, SLBP, SLC15A4, SLC25A3, SLC25A5, SLC25A6, SLC2A3, SLC2A6, SLC40A1, SLC44A2, SLC66A3, SLC71A2, SLC7A2, SLCO3A1, SMIM11, SMS, SNF8, SNRPB, SNRPD2, SNRPD3, SNTB1, SNURF, SNX10, SNX3, SOAT1, SOD1, SOD2, SON, SORL1, SP100, SPCS1, SPCS3, SPI1, SPIB, SPINT2, SPN, SPNS1, SQSTM1, SRGN, SRI, SRP14, SRP19, SRRM1, SRRM2, SRSF10, SRSF2, SRSF3, SRSF5, SRSF7, SRSF9, SSR2, SSR3, SSR4, ST3GAL4, ST6GALNAC4, STAT1, STK17B, STK24, STK4, STMN1, STMP1, STX3, STX7, SUB1, SUCLG2, SUMO1, SUN2, SUSD6, SWAP70, SYNE1, SYNGR2, SYPL1, SYTL1, SYTL3, TACC1, TAF10, TAGAP, TAGLN2, TALDO1, TBC1D1, TBC1D9B, TBXAS1, TCEA1, TCF4, TCF7, TCIRG1, TERF2IP, TESC, TEX14, TGFBI, TGIF1, TIMP1, TIMP2, TKT, TLE5, TLN1, TLR4, TMA7, TMBIM4, TMBIM6, TMC8, TMED2, TMED9, TMEM109, TMEM123, TMEM134, TMEM140, TMEM147, TMEM14C, TMEM154, TMEM156, TMEM258, TMEM35B, TMEM40, TMEM63A, TMEM97, TMOD3, TMSB10, TNFAIP3, TNFRSF1A, TNFRSF1B, TOMM6, TOP1, TOX, TPI1, TPM1, TPM3, TPM4, TPT1, TRA2B, TRAF3IP3, TRAM1, TRAPPC5, TRAT1, TREM1, TREML1, TRG, TRIR, TRMT112, TSC22D3, TSPAN13, TSPAN3, TSPO, TUBA1A, TUBA4A, TUBB, TUBB1, TUBB2A, TUBB4B, TWF2, TXN, TXNDC17, TXNIP, TYROBP, U2AF1, UBA52, UBALD2, UBB, UBE2D3, UBE2I, UBE2S, UBL5, UBL7, UCP2, UFC1, UGCG, UNC93B1, UPP1, UQCR10, UQCR11, UQCRB, UQCRFS1, UQCRH, UQCRQ, USF1, USP3, VAMP8, VAPA, VASP, VAT1, VCAN, VCP, VDAC1, VDAC2, VIM, VPS29, VSIR, VWF, WARS1, WBP2, WDR1, XBP1, XPO6, YBX1, YBX3, YPEL3, YWHAB, YWHAH, YWHAQ, YWHAZ, ZAP70, ZEB2, ZFAND5, ZFP36, ZFP36L1, ZFP36L2, ZNF414, ZNF706, ZNF865, ZSWIM6, ZYX

Column: Table3.xlsx-Sheet1-gene
Genes (519): ABI3, ABRACL, ACP3, ACTB, ACTG1, ACTN1, ACTR2, ACTR3, ADAM19, ADGRE5, ADK, AFF3, ALDOA, ANP32A, ANP32B, ANXA1, ANXA2, ANXA6, APBB1IP, ARAP2, ARF1, ARF6, ARGLU1, ARHGDIA, ARHGDIB, ARHGEF3, ARL6IP5, ARL8B, ARPC1A, ARPC2, ARPC3, ARPC4, ARPC5, ARRB2, ATP5F1A, ATP5F1B, ATP5F1C, ATP5F1D, ATP5IF1, ATP5MC3, ATP5MF, ATP5PD, ATP6V0E1, ATRX, AUP1, B2M, BBLN, BCAP31, BIN2, BNIP2, BSG, BTG1, BTG2, BZW1, CALM1, CALM2, CALM3, CALR, CANT1, CAP1, CAPG, CAPNS1, CAPZA1, CARD19, CAST, CAT, CCDC85B, CCL4, CCL5, CCND3, CCNL1, CCR5, CD160, CD164, CD2, CD247, CD27, CD28, CD2BP2, CD37, CD3D, CD3E, CD4, CD44, CD5, CD52, CD63, CD69, CD7, CD79A, CD81, CD8A, CD8B, CD99, CDC42, CDK2AP2, CDK5RAP3, CELF2, CEP85, CERS1, CFL1, CHMP4B, CIB1, CLDND1, CLEC2D, CLIC1, CMA1, CMTM3, CMTM6, CNN2, COPZ1, CORO1A, COTL1, COX5B, COX6B1, COX7A2, COX7A2L, COXFA4, CRIP1, CSNK2B, CST3, CST7, CTSD, CTSW, CX3CR1, CXCR4, CYBA, CYRIB, DAD1, DAP3, DBI, DDX3X, DENND6A, DKK3, DMRTC2, DPM3, DUSP1, DUSP2, DYNLL1, DYNLRB1, EEF1B2, EEF1D, EEF1G, EEF2, EFHD2, EIF1, EIF3H, EIF3I, EIF3K, EIF3L, EIF4A1, EIF4A2, EIF4B, ELOA, EMP3, ENO1, ENSA, EPB41, EPB41L2, EPC1, EPSTI1, ETS1, EZR, FAM117A, FAU, FGL2, FIS1, FKBP1A, FNBP1, FOS, FXYD7, FYN, GAPDH, GBP1, GIMAP5, GIMAP6, GLIPR2, GMFG, GNAI2, GNAS, GNB2, GNG5B, GPCPD1, GPR35, GPX1, GRK6, GRP, GSTP1, GUK1, GZMB, GZMK, H1-2, H2AZ2, HCLS1, HCST, HERPUD1, HINT1, HLA-DRA, HMGB2, HMGN1, HNRNPAB, HNRNPDL, HOPX, HSD17B12, HSP90B1, HSPA1B, HSPA8, ICAM2, ID2, IDO1, IER2, IFI16, IFI27L2, IFI6, IFITM1, IFITM5, IKZF2, IL16, IL32, IL7R, ISG15, ITGA4, ITGB1, ITGB2, ITM2B, JAK1, JAML, JPT1, JUNB, JUND, KCNA3, KLF2, KLF6, KLHL3, KLRD1, KRTCAP2, KRTDAP, LAP3, LBH, LCK, LCP1, LDHA, LEF1, LGALS1, LGALS3, LGALS9, LRRFIP1, LSM14A, LSP1, LTB, LXN, LY6E, MAPRE2, MARCKSL1, MATR3, MCL1, MDH1, MDH2, MGARP, MIEN1, MKRN1, MPST, MSN, MT-CO1, MT-CYB, MT-ND3, MYH10, MYL12A, MYL6, MYO1F, MYO1G, NAA10, NACA, NDFIP1, NDUFA12, NDUFA3, NDUFB11, NDUFB7, NDUFB8, NFKBIA, NHERF1, NKG7, NONO, NOP10, NOP53, OAZ1, OSTF1, PABPC1, PAXX, PCBP1, PCBP2, PDCD4, PDE4B, PFN1, PGK1, PGLS, PIGS, PITPNA, PLCL2, PLP2, PMAIP1, PNISR, PNRC1, POLR1D, POLR3GL, POMP, PPA1, PPDPF, PPP1CA, PPP1R12A, PPP1R18, PPP1R2, PPP2R1A, PRDX5, PRELID1, PRF1, PRKAR1A, PSENEN, PSIP1, PSMB2, PSMB9, PSMD13, PSMD8, PSME1, PSME2, PTBP3, PTGDR, PTOV1, PTPN18, PTPRCAP, RAB27A, RAB37, RAB7A, RABAC1, RABGAP1L, RAC2, RACK1, RAD9A, RALY, RAN, RAP1A, RAP1B, RBM8A, RBMX, RESF1, REXO2, RGCC, RGS19, RGS2, RHOA, RHOG, RIPOR2, RNASEK, RNH1, RORA, RPL10A, RPL12, RPL13, RPL15, RPL17, RPL18, RPL19, RPL22, RPL22L1, RPL23, RPL24, RPL27, RPL29, RPL3, RPL31, RPL32, RPL34, RPL35, RPL36, RPL38, RPL4, RPL5, RPL6, RPL7A, RPL8, RPL9, RPLP0, RPLP2, RPN1, RPS10, RPS11, RPS12, RPS15A, RPS16, RPS17, RPS18, RPS20, RPS21, RPS23, RPS26, RPS27A, RPS28, RPS3, RPS3A, RPS5, RPS6, RPS8, RSRC1, RSRC2, RTL5, RTRAF, S100A10, S100A11, S100A4, S100A6, SAMHD1, SASH3, SAT1, SATB1, SEC61B, SELENOF, SELENOH, SELENOT, SELENOW, SELL, SELPLG, SEPTIN1, SEPTIN2, SEPTIN6, SEPTIN9, SERF2, SERPINB9, SF3B1, SFT2D1, SH2D1A, SHISA5, SIGIRR, SLBP, SLC25A5, SLC25A6, SLC7A2, SMAP2, SMS, SON, SP100, SPCS1, SPINT2, SPN, SQSTM1, SRGN, SRP14, SRRM2, SRSF10, SRSF5, SSR4, ST3GAL4, STK17B, STK4, STMN1, SUB1, TAGAP, TAGLN2, TAP2, TBC1D9B, TBX21, TCEAL3, TCF7, TESC, TEX14, TLE5, TMBIM4, TMBIM6, TMC8, TMEM123, TMEM134, TMEM156, TMEM35B, TMSB10, TNFAIP3, TOX, TPI1, TPM3, TPT1, TRAT1, TRG, TRIR, TRMT112, TSC22D3, TSPAN13, TSPAN3, TSPO, TUBA1A, TUBA4A, TUBB, TUBB4B, TWF2, TXN, TXNDC17, TXNIP, U2AF1, UBA52, UBALD2, UBB, UBE2D3, UBE2L6, UCP2, UQCRB, USF1, VAMP8, VDAC2, VIM, VSIR, WDR1, YWHAB, YWHAQ, YWHAZ, ZAP70, ZC3H11A, ZEB2, ZFP36, ZFP36L1, ZFP36L2, ZGPAT, ZNF865

Column: Table4.xlsx-Sheet1-gene
Genes (609): ABRACL, ACTB, ACTG1, ACTR2, ACTR3, ADAM19, ADD3, ADGRE5, ADI1, ALDOA, ANKRD12, ANP32B, ANXA1, ANXA2, ANXA5, ANXA6, AP2S1, AQP3, ARAP2, ARF1, ARF6, ARGLU1, ARHGAP15, ARHGAP4, ARHGDIA, ARHGDIB, ARID5B, ARL6IP1, ARL6IP5, ARPC2, ARPC3, ARPC4, ARPC5, ARRB2, ATP1B3, ATP2B4, ATP5F1A, ATP5F1B, ATP5F1C, ATP5IF1, ATP5MC3, ATP5ME, ATP5PB, ATP5PD, ATP6V0C, ATP6V0E1, ATP6V1G1, AUP1, AZIN1, B2M, BBLN, BCAP31, BCAS4, BCL2A1, BHLHE40, BIN2, BLK, BNIP2, BSG, BTF3, BTG1, BTG2, BUD23, BZW1, CALM2, CALM3, CALR, CAMK4, CANT1, CAP1, CAPG, CAPN2, CAPNS1, CAPZA1, CAPZB, CAST, CAT, CCDC85B, CCNL1, CD164, CD2, CD247, CD27, CD28, CD37, CD3D, CD3E, CD4, CD40LG, CD44, CD47, CD5, CD52, CD58, CD63, CD69, CD7, CD79A, CD81, CD8A, CD8B, CD99, CDC25B, CDK2AP2, CELF2, CEND1, CEP85, CERS1, CFL1, CIB1, CISH, CITED2, CITED4, CLDND1, CLEC2D, CLIC1, CLTA, CMA1, CMTM3, CMTM6, CMTM8, CNBP, COA8, COPS9, COPZ1, CORO1A, COTL1, COX5A, COX5B, COX6B1, COX7A2, COX8A, COXFA4, CRIP1, CRYBG1, CST3, CST7, CTSA, CTSC, CTSW, CXCR3, CXCR4, CYBA, DAD1, DBI, DDX3X, DDX5, DEK, DENND6A, DNAJC25, DNAJC3, DPM3, DPY30, DUS1L, DUSP1, DUSP2, DYNLL1, DYNLRB1, ECHS1, EEF1D, EFHD2, EIF1, EIF1B, EIF2S2, EIF3F, EIF3G, EIF3L, EIF4A2, EIF4B, EIF5A, ELK3, ELOA, ELOC, EML4, EMP3, ENO1, ENSA, EPB41, ESYT1, ETFA, ETS1, EVL, EZR, FABP5, FAM89B, FGL2, FHL2, FIBP, FLT3LG, FOS, FTH1, FUS, FUT7, FYN, GAPDH, GBP1, GIMAP5, GIMAP6, GLIPR1, GLIPR2, GLO1, GLUD1, GNAI2, GNG13, GNG5B, GPR183, GPR35, GPSM3, GPX1, GRP, GSDMD, GSTP1, GUK1, GZMA, GZMB, H1-2, H2AZ2, HCLS1, HCST, HERPUD1, HINT1, HLA-DRA, HMGB1, HMGB2, HMGN3, HNRNPA3, HNRNPAB, HNRNPC, HNRNPL, HOPX, HSD17B12, HSP90AA1, HSP90B1, HSPA5, HSPA8, HSPE1, ID2, IDH2, IDO1, IER2, IER3IP1, IFI27L2, IFI6, IFNGR1, IL26, IL2RG, IL32, IL7R, INPP4B, INTU, IRF1, IRF5, ISG20, ITGA4, ITGB1, ITGB2, ITGB7, ITM2B, JAK1, JAML, JPT1, JUNB, JUND, KARS1, KCNA3, KHDRBS3, KLF2, KLF6, KLHL3, KLRB1, KLRF1, KRTCAP2, KRTDAP, LAMP1, LAP3, LAT, LBH, LBHD1, LCK, LCP1, LCP2, LDHA, LEF1, LGALS1, LGALS3, LMNA, LSP1, LTB, LXN, LY6E, MACF1, MAN2B1, MANF, MAP2K1, MAPRE2, MATR3, MBNL1, MCL1, MCUB, MDH1, MDH2, MFF, MGARP, MIF, MKKS, MOB3A, MORF4L1, MPST, MRPL20, MRPL57, MT-ATP6, MT-ATP8, MT-CO1, MT-CO2, MT-CO3, MT-CYB, MT-ND1, MT-ND2, MT-ND3, MT-ND4, MT-ND5, MTDH, MYD88, MYL12A, MYL6, MYO1G, NAA10, NCOR1, NDFIP1, NDUFA12, NDUFA13, NDUFA2, NDUFA3, NDUFB1, NDUFB11, NDUFB7, NDUFB9, NFKBIA, NKG7, NME2, NME4, NPDC1, NTAN1, NUCB1, OAZ1, OCIAD2, OPTN, ORAI2, OSTF1, OTUD5, PA2G4, PAXX, PCBP2, PDCD4, PDCD6, PDE4B, PDIA3, PDIA6, PFDN5, PFKP, PFN1, PGAM1, PGK1, PHLDA2, PIGS, PIM1, PITPNA, PLBD1, PLP2, PLSCR3, PMAIP1, PNISR, PNRC1, POLR1D, POLR1H, POLR2L, POLR3GL, POMP, PPA1, PPDPF, PPP1CA, PPP1R10, PPP1R12A, PPP1R18, PPP1R2, PRDX1, PRDX5, PRDX6, PRELID1, PRELID3B, PSAP, PSAT1, PSENEN, PSIP1, PSMA2, PSMA3, PSMA6, PSMA7, PSMB1, PSMB4, PSMB6, PSMD8, PSME2, PTMS, PTP4A1, PTPN1, PTPN18, PTPN7, PTPRC, PTPRCAP, PTPRE, RAB11B, RAB27A, RAB5A, RABAC1, RAC2, RACK1, RAN, RAP1B, RBMX, REEP5, RESF1, REX1BD, REXO2, RGCC, RGS1, RGS19, RGS2, RHOG, RIPOR2, RNF167, RNF7, RNH1, RNPS1, ROMO1, RORA, RPA3, RPL13, RPL17, RPL31, RPL36AL, RPL4, RPL5, RPL6, RPL8, RPLP0, RPN1, RPS11, RPS12, RPS15A, RPS16, RPS17, RPS2, RPS21, RPS26, RPS27A, RPS3, RPS3A, RPS5, RSRC1, RSRC2, RSU1, RTL5, RTN3, RTRAF, RUNX2, S100A10, S100A11, S100A4, S100A6, S1PR1, SAMHD1, SARAF, SASH3, SCAMP2, SCART1, SDF4, SEC11A, SEC61B, SEC62, SELENOK, SELENOW, SELL, SELPLG, SEM1, SEPTIN1, SEPTIN11, SERPINB1, SERPINB9, SF3B1, SF3B5, SFPQ, SFT2D1, SGK1, SH2D1A, SH2D2A, SH3BP1, SHISA5, SKAP1, SLA, SLBP, SLC25A3, SLC25A5, SLC25A6, SLC2A3, SLC66A3, SLC7A2, SNX3, SOCS1, SOD1, SON, SP100, SPCS1, SPCS3, SPN, SRGN, SRI, SRP14, SRP19, SRRM2, SRSF11, SRSF5, SRSF7, SRSF9, ST3GAL4, ST3GAL5, ST6GALNAC4, STAT1, STK17B, STK4, STMN1, STMN3, SUB1, SYNGR2, SYTL1, SYTL3, TAGAP, TALDO1, TAPBPL, TAX1BP1, TCF7, TERF2IP, TEX14, TEX264, TGIF1, TIMP1, TLE5, TMBIM4, TMBIM6, TMED2, TMEM123, TMEM134, TMEM147, TMEM14C, TMEM156, TMEM258, TMSB10, TNFAIP3, TNFAIP8, TNFRSF18, TNFRSF25, TPI1, TPM3, TPM4, TRA2B, TRAM1, TRAT1, TRG, TRIR, TSC22D3, TSPAN13, TSPO, TSTD1, TUBA1A, TUBA4A, TUBB, TUBB4B, TWF2, TXN, TXNDC17, TXNIP, UBA52, UBALD2, UBE2B, UBE2I, UCP2, UFC1, UHRF2, UQCR11, UQCRB, UQCRFS1, UQCRH, VAMP8, VDAC2, VIM, VPS28, WARS1, WAS, WDR1, YBX3, YPEL3, YWHAQ, ZAP70, ZFP36, ZFP36L1, ZFP36L2, ZGPAT, ZNF414, ZNF831

Column: Table5.xlsx-Sheet1-gene
Genes (177): ACTB, ACTG1, ACTR2, ANXA1, ANXA2, APBB1IP, ARF6, ARHGAP15, ARHGDIA, ARHGDIB, ARPC2, ARPC3, ARPC4, ARPC5, ATP5F1A, ATP5F1C, ATP5IF1, ATP5PB, ATP5PF, B2M, BIN2, BTG1, BZW1, CAPG, CAPZB, CCL5, CCR7, CD2, CD3D, CD3E, CD44, CD69, CD8A, CFL1, CLIC1, CLTA, CNBP, CNN2, CORO1A, COTL1, COX17, COX20, COX4I1, COX5A, COX5B, COX8A, CTSW, CXCR4, CYBA, DBI, DDX5, DYNLL1, EEF1B2, EEF1D, EEF2, EIF1, EIF3E, EIF3I, EIF4A1, EIF4B, EMP3, EPB41, ERH, EZR, FTH1, GAPDH, GMFG, GNAI2, GZMK, HCST, HMGB2, HNRNPM, HNRNPU, HSP90AA1, HSPA8, IL7R, ITGB1, ITGB2, ITM2B, JUNB, KLF6, KLRB1, KLRK1, KRTCAP2, KXD1, LAPTM5, LCK, LCP1, LEF1, LGALS1, LSP1, LTB, LY6E, MBNL1, MSN, NAP1L1, NDUFB4, NDUFB7, NDUFS5, NME2, NOP10, NOP53, NPM1, NUCKS1, PABPC1, PARK7, PFN1, PNISR, PRF1, PSMA7, PSMB1, PSMB2, PSMB4, PSMB9, PSMD8, PTPRC, RABAC1, RAC2, RACK1, RANBP1, RAP1B, RPL10A, RPL13A, RPL22, RPL27, RPL3, RPL34, RPL35, RPL5, RPL9, RPS11, RPS12, RPS15A, RPS18, RPS21, RPS23, RPS26, RPS27A, RPS3A, RPS5, RPS6, RPS8, RRM2, S100A11, SAP18, SARAF, SEC61B, SELENOW, SELL, SERBP1, SF3B1, SH3BGRL3, SKAP1, SLC25A5, SNRPD1, SRGN, SRRM2, SSR4, STMN1, SUB1, TAF10, TCF7, TPI1, TPM3, TRA2B, TRAT1, TSC22D3, TSPO, TXNDC17, TXNIP, UBB, UCP2, UQCR10, UQCRQ, VIM, WDR1, ZFP36L2

Column: Table11.xlsx-Renamed_Genes-New_Symbol
Genes (11): ARF6, HMGB1, HMGN1, IFITM1, IL32, PGK1, POLR1D, PTPN18, RPL17, SLC2A3, TRG
